Paper: PMC3192836
Source: Rummagene, which extracts columns of genes from supplementary tables. Genes are given as human symbols even where the study used another organism, and not in the table's order.

Column: pgen.1002327.s021.xls-hsa-miR-299-3p-Target_Gene_ID
Caption: target predictions and down-regulation in cell line experiments to identify experimentally verified miRNA targets (**Table S13**)  This table lists experimentally verified targets of miRNA based on our transfection experiments and the TargetScan predictions.(XLS)  Click here for additional data file
Genes (28): ACAN ADD1 ADGRA2 CAMTA2 CNOT2 FBXL19 FBXO33 GIT1 GNAZ GPHN HDAC7 ITGAV KCNMA1 MAP3K12 MARCHF7 MGAT4B NCK2 PHF20L1 PLEKHH2 POGK SP4 TCF4 TRDMT1 UBE2H UBFD1 VEGFA ZNF207 ZNFX1

Column: pgen.1002327.s021.xls-ptr-miR-299-3p-Target_Gene_ID
Genes (27): ACAN ADD1 ADGRA2 CAMTA2 CNOT2 FBXL19 FBXO33 GIT1 GNAZ GPHN HDAC7 KCNMA1 MARCHF7 MGAT4B NCK2 PDLIM2 PHF20L1 PLEKHH2 POGK SP4 TCF4 TRDMT1 UBE2H UBFD1 VEGFA ZNF207 ZNFX1

Column: pgen.1002327.s021.xls-hsa-miR-184-Target_Gene_ID
Genes (13): AGO2 BCL2L1 BIN3 CBX6 EPB41L5 FBXO28 HIF1AN ILF3 INPPL1 PLPP3 SF1 SIDT2 TNRC6B

Column: pgen.1002327.s021.xls-hsa-miR-34c-5p-Target_Gene_ID
Genes (183): ABLIM1 ABR ABTB3 ACBD3 ACSL1 ACTR1A ADO AGO4 AGTRAP ARHGAP1 ARHGAP26 ARID4A ASB1 ATMIN B4GALT2 BAZ2A BCL2 CACNA2D2 CACNB3 CAMTA1 CCND1 CCNE2 CDC25A CDK6 CDKN1C CERS6 CHD1 CNOT6 CNTNAP2 COPS7B CORO1C CPEB2 CREB5 CREBRF CTDSP2 DAAM1 DGKI DGKZ DNAJB1 DNAJC16 DNAJC24 DSEL E2F3 EDEM3 EEA1 EI24 ELL2 ESRRA FAM167A FGD6 FKBP1B FLOT2 FOXN2 FOXN3 FOXP1 FRMD4A FUT8 GABRA3 GALNT7 GLCE GMFB GNAI2 GOLPH3L GORASP2 GPR85 GRID1 GRSF1 HS2ST1 IGSF1 INA IRF2BP2 ITGA10 ITSN1 JAG1 JMJD1C JPH3 KITLG LEF1 LGR4 LMBR1L LRCH2 LRRC40 MAP2K1 MARCHF5 MARCHF8 MCFD2 MEX3C MIDEAS MIGA2 MLLT1 MLLT3 MMAB MPP2 MTA2 MTMR9 MTUS1 MYADM MYO1C MYRIP NAPEPLD NAV1 NAV2 NCOA1 NDST1 NMT2 NRIP3 NRN1 ORAI3 PACS1 PCNX1 PDCD4 PDE4B PDE7B PDGFRA PEA15 PGAP4 PGM1 PGRMC2 PHF19 PKIA PKNOX1 PKP4 PODXL POFUT1 POGZ PTPRM RAB43 RALGDS RALGPS1 RAPH1 RCAN1 RDH11 RET RGS17 RIMS3 RNF41 RNF44 RPS6KA4 RRAS RTF1 SCML2 SEMA4C SEPTIN3 SGSM2 SGTA SLC12A2 SLC2A13 SLC44A2 SLC4A7 SLC5A3 SLC7A6 SMAD4 SNTB2 SNX15 SOCS4 ST8SIA3 STK38L STRN3 STX17 STX1A SYNJ1 SYNPO SYT1 TAF5 TCF12 TGIF2 TMEM97 TNKS TOX TRIM41 TTC19 UBE2G1 UBP1 VCL XYLT1 YY1 ZCCHC17 ZER1 ZMYM4 ZNF281 ZNF641 ZNF644 ZYG11B

Column: pgen.1002327.s021.xls-hsa-miR-383-Target_Gene_ID
Genes (38): ANKRD13C AP3M1 ARB2A ARHGEF12 ATXN7L1 BRCC3 CDV3 CHD2 COA5 CORO1C DCLK1 EPAS1 EPN2 FGF7 FOXN3 FRYL GSTCD IRF1 KATNAL1 KIF5C MOSPD1 NCKAP1 NFAT5 NSL1 NUP153 PTPRE RBBP9 RBM3 RBMS1 SHMT2 SLC35A3 SOX11 SPATS2 STRN3 TAOK3 TMEM260 UBL3 ZNF507

Column: pgen.1002327.s021.xls-hsa-miR-487a-Target_Gene_ID
Genes (53): ACTN1 AP3D1 APLP2 ATP11C CCNT2 CHKA CLOCK CPSF6 CREBRF DBT DOCK4 DYRK1A EVI5 FMR1 ILRUN KLF12 KPNA3 LIMCH1 MAGI2 MEX3B MEX3C NF1 NLK NSMCE4A PDE4D PDZD2 PPM1B PRKAA1 PRPF40A PUM2 RGS14 RHOA RNF38 RNF44 SEMA3C SLC6A6 SMAD7 SNX6 SOX9 SPRED2 STIM2 STK35 STYX TEAD1 TMEM184B TMEM248 TNPO1 UBE2Q1 VAPB ZDHHC21 ZEB2 ZER1 ZMYM4

Column: pgen.1002327.s022.xls-hsa-miR-299-3p-Target_Gene_ID
Caption: down-regulation in cell line experiments to identify experimentally verified miRNA targets (Table S13 and **Table S14**)  This table lists experimental verified targets of miRNA based on our transfection experiments and predictions from all nine miRNA target prediction tools.(XLS)  Click here for additional data file
Genes (220): ABCE1 ACO1 ADD1 ADGRA2 ADH5 AGPAT1 AGPAT5 AHSA1 AKIRIN1 ALDH1A3 ANPEP APEX1 APPBP2 ARID2 ARL5B ARL6IP5 ARRDC4 ARSJ ARV1 ASAP1 ATP6V1G1 B3GNT5 BAZ2A BCAT1 BTBD7 BTN3A3 C12orf43 C21orf91 CACHD1 CAMK2D CAP1 CDK10 CDKN1C CERS5 CHRAC1 CNFN CNOT2 COA4 CORO1C COX20 CTDSP1 CTNNA1 CTNNBIP1 CTSH CYB5R3 DCPH1 DERL1 DHX33 DKK2 DLG1 DNAJA2 DPP8 DPT DTX3L DUSP28 E2F7 EDNRA EGFR EIF2S3 EIPR1 ELAC2 ELMOD2 EMP2 EPHA2 EPS8 FAM13B FAM163A FAM167A FAM220A FAM32A FAR1 FBXO33 FBXO9 FMNL2 FNDC4 FNIP2 FSTL1 FYRD1 FZD6 GALNT14 GATD3 GEMIN6 GFM1 GNPNAT1 GRSF1 GSTK1 HECTD3 HMG20A HNRNPA0 IFT70A IGLON5 IKBIP IMMP2L IQCK IQGAP1 IRF6 ITGB3BP JAK1 JMJD8 LAPTM4A LAYN LDAH LITAF LNPK LTN1 LYRM7 M6PR MAGT1 MANEAL MAP1LC3B MAP3K20 MAP4K3 MAP4K4 MCMBP MEAK7 MED29 MEF2A METTL9 MGAT4B MMP2 MOGS MRPS27 MSL3 MTMR9 MYADM MYO1C NDST1 NFIB NHERF1 NIPSNAP2 NMD3 NSMF OPN3 PALB2 PAXIP1 PCSK7 PHF21B PITPNB PKIA PLEKHA3 PLEKHB2 PLPPR5 PMP22 POGK PPARD PPP6R1 PPT1 PRMT3 PRMT6 PTP4A1 PYURF QTRT2 R3HDM1 RAB23 RAB31 RAB5A RAB7A RAP2A RERE RFXAP RGS2 RGS4 RGS5 RIC8A RIMOC1 RITA1 RTL8A SCAMP1 SCLY SEMA4G SEPTIN11 SH3BP4 SIAH2 SLC25A4 SMAD5 SMC1A SNAP23 SNW1 SNX16 SOX7 SPOCK1 SPR SSU72 STX7 SUMF1 SUMO3 SUSD6 SYNPO2 TAF9B TARDBP TBCK TCF4 TCTA TGIF1 TIMP3 TMED10 TMED2 TMEM209 TMEM50A TMEM9B TNFAIP1 TPM1 TPMT TRDMT1 TSPAN14 TSPAN18 TTYH3 TXLNA UBFD1 UBTD2 USP37 WASF2 WDR77 WIPF1 YIPF3 YWHAZ ZDHHC3 ZFHX3 ZNRF2 ZNRF3

Column: pgen.1002327.s022.xls-hsa-miR-487a-Target_Gene_ID
Genes (12): CCND1 CIP2A CPOX KIF23 MIGA1 NEK7 PAG1 RAD51AP1 RTKN2 SEPTIN10 SERTAD2 TMEM68

Column: pgen.1002327.s022.xls-hsa-miR-383-Target_Gene_ID
Genes (101): ABHD2 ADSS2 ATP11B ATP13A3 BEND4 C1orf52 C4orf46 C5 CCND1 CDK19 CEP97 CNDP2 CNIH1 COTL1 CTNNAL1 CYP4V2 DCLK1 DENND1B DICER1 DTL E2F7 EIF5A2 ELMO1 ELMOD2 ELOVL4 ENO2 EXO1 EXPH5 FAM174A FAM91A1 FBXO5 FBXW2 GALNT11 GATM GLCE GLS GPD1L HACD2 HYCC2 IMPACT IRF1 ITGB1BP1 KANK2 KBTBD4 KBTBD8 LCORL LIFR LIG4 LRRC8B MANBAL MOSPD1 MREG MTMR6 MTUS1 NCKAP1 NEK7 NID2 NPAT NR2F6 NUP62CL NXPH1 OPN3 PCGF5 PFN2 PHACTR3 POLE3 PRDX3 PRTFDC1 PSTPIP2 PXYLP1 RAB3IP RAD51AP1 RBMS1 RNF141 RNF38 ROGDI RPS6KB1 RTKN2 SASS6 SFXN1 SHTN1 SLC35A3 SREK1IP1 STK39 SUCO TAF9B TAOK3 TMEM64 TMF1 TRAK2 TRIM14 TTC7B TYW5 UBE2N UBL3 USP28 VEZT VPS35 WBP2 YOD1 ZNF706

Column: pgen.1002327.s022.xls-hsa-miR-184-Target_Gene_ID
Genes (167): AAR2 AARS1 ABAT ABL1 ACO2 ACVR1B ADAM19 ADD1 ADGRA2 ADGRB2 ADO AGO2 AKR1C3 AKT2 AMPD2 ANKRD54 ARHGDIA ARL8B ATP6V0E2 B4GALT5 B4GALT6 BCL9L BIN3 BRD4 BUB3 C5orf15 CALCOCO2 CARM1 CDC25A CES2 CHST10 CLDN12 CNPY3 COPS7A CPLX1 CRACD CRTC3 CSTB CTBP1 CTDSP1 CTTNBP2NL CUX2 CYB561A3 CYGB DAG1 DENND1A DESI2 DHCR24 DVL3 EGR3 ENC1 EPAS1 EPB41L5 FAM167A FAM234A FBXO28 FBXW11 FSCN1 FZD1 GATAD2A GID4 GNB1 GNB4 H2AX HIF1AN HOXC6 HOXC9 INPPL1 JHY KIF3A KIF3B KLHL42 KNOP1 LASP1 LIMCH1 LIMK1 LITAF LMO1 LRRC20 LRRC8A MAFG MAP6D1 MAP9 MRPL34 MYADM NAT10 NCALD NCLN NIPAL3 NPTX2 NRN1 NSMCE1 NTMT1 PCBP3 PDXK PHF21B PITPNC1 PLAGL2 PLPP3 PLTP PLXNA2 PNMA8A PNO1 PPP6R1 PTPA RGMA RNASEH1 RP2 RRP1B RTKN2 RTL6 RUBCN SCML1 SCML2 SDC2 SDHD SEC16A SEPTIN9 SERTAD1 SF1 SH2B3 SH3GL1 SIDT2 SLC25A11 SLC25A22 SLC2A6 SLC68A1 SLC7A5 SND1 SOX7 SPHK2 STARD7 STK24 SUSD6 TARBP2 TBKBP1 TFE3 TIMM22 TINF2 TLCD3A TLE1 TMED1 TMEM119 TNPO2 TOGARAM1 TP53INP2 TRIM11 TRIM2 TRIM28 TTC39C UBE3B UBR7 UCP2 VAMP3 VANGL1 WASF2 YPEL3 YTHDF1 ZBED3 ZBTB41 ZBTB6 ZCCHC24 ZDHHC3 ZMIZ1 ZMPSTE24 ZNF512B ZNRF1

Column: pgen.1002327.s022.xls-hsa-miR-34c-5p-Target_Gene_ID
Genes (55): AGPAT5 AKAP11 AMFR AMOTL2 BMPR2 C6orf120 C6orf89 CCNG1 CNOT7 CYREN E2F5 FAM167A GLS HMGN4 IRF6 ITGA6 MAGT1 MAP2K1 MIEF1 MKRN2 NPTN OXSR1 PDGFRA PEA15 PEX7 PHKB PIP4P2 PJA2 PKIA PLCL1 PLS1 PRKACB RCAN1 RECK RIMOC1 SEPTIN11 SGPP1 SHCBP1 SLC39A10 SNAP25 SNTB2 SNX16 SOSTDC1 SPRTN SRD5A1 SUCO SWAP70 SYT1 TMEM35A UBE2D1 UBL3 UHMK1 UQCC2 YIPF6 ZEB2

Column: pgen.1002327.s022.xls-ptr-miR-299-3p-Target_Gene_ID
Genes (221): ABCE1 ACO1 ADD1 ADGRA2 ADH5 AGPAT1 AGPAT5 AHSA1 ALDH1A3 APEX1 APPBP2 ARID2 ARRDC4 ARSJ ARV1 ASAP1 ATP1B2 ATP6V1G1 B3GNT5 BAZ1B BCAT1 BTBD7 BTN3A3 C12orf43 C21orf91 C6orf120 CAP1 CCND1 CCNJL CDKN1C CERS5 CNOT2 COA4 COX20 CTDSP1 CTNNA1 CTSH CUX2 CYB5R3 DCPH1 DERL1 DHX33 DNAJA2 DPH6 DTX3L DUSP28 DYNC1I1 E2F7 EDNRA EGFR EIF2S3 ELAC2 EMP2 FAM163A FAM167A FAM220A FAM32A FAR1 FBXL12 FBXO33 FBXO9 FMNL2 FSTL1 FZD6 GALNT14 GATD3 GEMIN6 GFM1 GNG2 GNPNAT1 GRSF1 GSE1 GSTK1 HECTD3 HMG20A HMGB1 HNRNPA0 HYCC2 IGLON5 IMMP2L IQCK IQGAP1 IRF6 ITGB3BP JAK1 JMJD8 LAPTM4A LAYN LITAF LNP1 LNPK LTN1 LYRM7 M6PR MAGT1 MANEAL MAP1LC3B MAP3K11 MAP3K20 MAP4K3 MAP4K4 MCMBP MEAK7 MED29 MEF2A MEGF8 METTL9 MGAT4B MMP2 MOGS MPZL1 MRPS27 MSL3 MTMR9 MYADM MYO1C NFIB NIPSNAP2 NMD3 NUAK1 OPN3 ORAI3 PAXIP1 PCSK7 PDPR PER2 PHAF1 PITPNB PKIA PLEKHA3 PLEKHB2 PLPPR5 PM20D2 PMP22 POGK PPARD PPP1R3D PPP6R1 PPT1 PRKAR2B PRMT3 PRMT6 PTP4A1 PTP4A3 PYURF QTRT2 R3HDM1 RAB23 RAB31 RAB5A RAB7A RALGAPA1 RAP2A RCBTB2 RELN RERE RGS2 RGS4 RGS5 RIC8A RIMOC1 RNF26 RTL8A SCAMP1 SCLY SCRG1 SELENON SEPTIN11 SH2B3 SH3BP4 SLC25A4 SLC2A1 SLC35B4 SMAD5 SMC1A SNAI1 SNAP23 SNW1 SOX7 SPOCK1 STAU1 STEAP3 STX7 SUMF1 SUMO3 SUSD6 SYT1 TAF9B TARDBP TBCK TCTA TGOLN2 TIMP3 TMED10 TMED2 TMEM154 TMEM209 TMEM254 TMEM50A TMEM9B TNFAIP1 TPM1 TPMT TRAF7 TRDMT1 TSPAN14 TSPAN18 TTYH3 TXLNA UBFD1 UBL3 UBTD2 USP37 VANGL1 VEGFA WASF2 WIPF1 YIPF3 YWHAZ ZDHHC3 ZNRF2
